Paper: PMC2938269
Source: Rummagene, which extracts columns of genes from supplementary tables. Genes are given as human symbols even where the study used another organism, and not in the table's order.

Column: baq020.nxml--Search_term
Caption: unique hit for AANAT due to its association with this disorder via Novoseek (33). **Table 1**  Search benchmark: comparison of the total number of hits found when searching for 15 popular search terms (selected from the list of top 100 terms queried in GeneCards during 2008 and 2009) in GeneCards, Entrez Gene, Ensembl and HarvesterAsthmaEstrogenHippocampusbOlfactorybRetinoblastomaTongueVIMENTINBRCA1CDKN1ACFTREGFRGAPDHMTHFRTP53VEGF
Genes (8): BRCA1, CDKN1A, CFTR, EGFR, GAPDH, MTHFR, TP53, VEGFA
